Gene lists read by software from the paper's tables and supplementary files (Rummagene). Names were converted to human gene symbols, whatever the organism studied; row order is not kept.

Genes (16): PHGDH, SPTLC2, HMGCR, TM7SF2, SC5D, DHFR, DHCR7, NSDHL, DHCR24, EBP, FDFT1, PISD, HSD17B4, CBS, SPTLC1, PAH
Column: 1752-0509-4-140.nxml--Gene_Name
Caption: was used for this simulation (as defined in additional file 7). A total of 5**3**  Results on gene essentiality predictions by the finalized mouse modelEBPDHCR7DHCR24FDFT1HSD17B4NSDHLSC5DLSPTLC1DHFRPISDPHGDHHMGCRCBSSPTLC2PAHTM7SF2Gpam

Paper: PMC2978158
